Source: Rummagene, which extracts columns of genes from supplementary tables. Genes are given as human symbols even where the study used another organism, and not in the table's order.

Genes (12): ACVR1, BMP10, BMP2, BMP4, BMP5, BMP6, BMP7, GDF11, GDF2, GDF5, GDF6, GDF7
Column: v1.xml-Table_1-Gene

Paper: PMC3885249
